Gene lists read by software from the paper's tables and supplementary files (Rummagene). Names were converted to human gene symbols, whatever the organism studied; row order is not kept.

Genes (13): C5 SLC25A5 CD4 C4A CD1A C7 C2 PSMD1 CD2 CD6 CYRIB C6 C3
Column: 12891_2025_9382_MOESM1_ESM.docx-1-

Paper: PMC12797828
